Gene lists read by software from the paper's tables and supplementary files (Rummagene). Names were converted to human gene symbols, whatever the organism studied; row order is not kept.

Genes (7): SIRT1, SIRT2, SIRT3, SIRT4, SIRT5, SIRT6, SIRT7
Column: 41467_2022_29472_MOESM4_ESM.xlsx-Fig_1a-Unnamed_0

Paper: PMC8980083
